Paper: PMC5472783
Source: Rummagene, which extracts columns of genes from supplementary tables. Genes are given as human symbols even where the study used another organism, and not in the table's order.

Column: ncomms15680-s1.xlsx-Sheet1-Supplementary_Data_1_Differentially_expressed_genes_of_ES_SDE_and_FLCs
Caption: Supplementary Data 1Differentially expressed genes of ES, SDE and FLCs
Genes (2415): A2M, AAMDC, AARD, AASS, ABAT, ABCA2, ABCA8, ABCB4, ABCC4, ABI3, ABTB2, ABTB3, ACAA1, ACBD7, ACCS, ACHE, ACOXL, ACSL1, ACSL6, ACSM1, ACTA2, ACTC1, ACTG2, ACTN2, ACTN3, ACTR8, ADAM12, ADAM33, ADAMTS10, ADAMTS12, ADAMTS19, ADAMTS4, ADAMTS9, ADAMTSL4, ADAMTSL5, ADAP2, ADARB2, ADCK5, ADCYAP1, ADD1, ADD3, ADGRA1, ADGRB3, ADGRG1, ADGRG2, ADGRG5, ADGRL2, ADHFE1, ADM, ADRA2A, ADRM1, AFAP1L2, AFF3, AFG2B, AFP, AGPAT3, AHNAK, AHRR, AIFM3, AK5, AKAP10, AKAP6, AKR1C2, AKR7L, ALB, ALDH1A2, ALDH1B1, ALDH6A1, ALDH8A1, ALDOC, ALG10B, ALG5, ALG6, ALK, ALKAL2, ALPK2, ALPL, ALX1, ALYREF, AMER2, AMIGO2, AMPD2, ANAPC13, ANGEL1, ANGPT1, ANK1, ANKLE1, ANKRD34A, ANKRD42, ANKRD44, ANKS1B, ANLN, ANO1, ANO4, ANOS1, ANTXR1, ANXA1, ANXA11, ANXA3, AOC3, AP3B2, APBB1, APC2, APCDD1, APELA, APLNR, APLP1, APOA2, APOBEC2, APOBEC3C, APOBEC3G, APOC1, APOE, APOL4, APOLD1, AQP1, ARB2A, ARC, AREG, ARF1, ARF4, ARHGAP45, ARHGDIB, ARHGEF26, ARID5B, ARK2C, ARL2BP, ARL9, ARMC12, ARRB1, ARRDC4, ARSG, ARSI, ART5, ASB8, ASCL1, ASF1B, ASIC3, ASPH, ASS1, ASTN1, ASXL3, ATAT1, ATCAY, ATF3, ATF4, ATF7IP2, ATG4D, ATL1, ATN1, ATOH1, ATOH8, ATP10D, ATP1A3, ATP23, ATP2A1, ATP2B2, ATP5ME, ATP6V0A1, ATP6V0B, ATP6V0D1, ATP6V1B2, ATP6V1G2, ATP6V1H, ATP9A, ATP9B, ATRNL1, ATXN2, AVEN, AVIL, AXL, B2M, B3GNT7, B4GALNT1, B4GALT4, BAALC, BACE1, BACH2, BAD, BAG1, BAHCC1, BAIAP2, BAMBI, BATF2, BATF3, BBS12, BCAT1, BDH1, BEND5, BEND6, BEX1, BEX5, BGN, BHLHE40, BIK, BIN1, BLCAP, BLM, BMP4, BMP8A, BMPER, BMPR2, BOK, BRCC3, BRD1, BRD10, BRINP1, BRINP3, BRIP1, BRSK2, BSN, BST2, BTD, BUB1B, C11orf91, C12orf56, C13orf42, C16orf54, C16orf89, C19orf18, C19orf84, C1orf116, C1orf162, C1orf216, C1orf56, C21orf91, C2orf42, C2orf66, C2orf76, C2orf80, C3orf52, C3orf62, C6orf141, C6orf52, CA10, CA12, CA14, CA4, CAB39L, CACHD1, CACNA1B, CACNA2D3, CACNG2, CACNG3, CACNG4, CADPS, CALB2, CALCOCO1, CAMK2B, CAMK2N1, CAMSAP1, CAPN12, CAPN15, CAPN3, CARD19, CARMIL1, CARTPT, CASTOR2, CBFA2T3, CBLN1, CBR1, CBS, CCDC126, CCDC13, CCDC14, CCDC142, CCDC150, CCDC18, CCDC184, CCDC191, CCDC3, CCDC69, CCDC77, CCDC80, CCDC81, CCDC91, CCDC92, CCKBR, CCM2L, CCN2, CCN4, CCNF, CCNI2, CCT6B, CD1D, CD248, CD55, CD79A, CD8A, CD9, CDA, CDC6, CDCA7, CDCA7L, CDCA8, CDCP1, CDH11, CDH18, CDH6, CDHR1, CDK1, CDK18, CDK5R1, CDKN1A, CDKN2A, CDKN2B, CDKN2D, CDKN3, CDR2L, CEACAM21, CELF3, CELF4, CELF5, CELF6, CELSR1, CEND1, CENPA, CENPE, CENPH, CENPI, CENPK, CENPN, CENPQ, CENPT, CENPW, CEP15, CEP152, CEP164, CERCAM, CERT1, CFAP161, CFAP184, CFAP20, CFAP276, CFAP418, CFAP53, CFAP61, CFAP91, CFAP92, CFAP95, CFP, CGNL1, CHAF1B, CHCHD2, CHD3, CHD5, CHDH, CHEK2, CHGA, CHGB, CHI3L1, CHL1, CHMP4C, CHMP6, CHN2, CHPF, CHRDL1, CHRNA4, CHRNB1, CHST15, CHST6, CHST7, CHTF18, CIAO3, CILP, CIMAP1B, CIP2A, CIT, CKMT1A, CKS2, CLASP2, CLCN4, CLCN6, CLCN7, CLDN1, CLDN10, CLDN19, CLDN3, CLDN6, CLIC6, CLK1, CLK3, CLMP, CLN6, CLPSL2, CLPTM1, CLTB, CLU, CMTM4, CMTM7, CMTM8, CNFN, CNIH2, CNKSR3, CNMD, CNN3, CNR1, CNRIP1, CNST, CNTNAP2, COA6, COA7, COBL, COCH, COG1, COG4, COL11A1, COL15A1, COL1A1, COL1A2, COL26A1, COL3A1, COL4A1, COL4A2, COL4A3, COL4A5, COL4A6, COL5A1, COL5A2, COL6A1, COL6A2, COL6A3, COL9A1, COL9A3, COLEC11, COLEC12, COLGALT2, COMMD3, COPG1, COPRS, COPS3, COPZ2, COQ2, COQ6, COQ9, CORO2A, CORO2B, COX7A2, COX7C, CPA4, CPEB1, CPLX1, CPNE2, CPNE5, CPPED1, CPZ, CRABP1, CRABP2, CRCP, CREB3, CREB3L1, CREB5, CRHBP, CRIP2, CRIP3, CRMP1, CRTAC1, CRTAP, CRTC1, CRTC3, CRY1, CRY2, CRYAB, CRYBA4, CRYGS, CRYL1, CRYM, CSNK1D, CSRNP3, CST1, CTDP1, CTDSPL2, CTNNA2, CTNNB1, CTNND2, CTSH, CTSO, CTSV, CTXN1, CUX2, CXCL14, CXCL6, CXCR4, CXXC5, CYB5D2, CYB5R2, CYBA, CYBRD1, CYFIP2, CYLD, CYP19A1, CYP26B1, CYP2C8, CYP2E1, CYP2F1, CYP2R1, CYP2S1, CYP46A1, CYTH1, CYYR1, DAAM1, DACH1, DACH2, DACT1, DACT3, DAGLA, DAZAP2, DAZL, DBF4, DCC, DCLK1, DCLK2, DCN, DCP1A, DCP1B, DCP2, DCTN2, DCTN3, DCX, DDIT3, DDIT4L, DDX24, DDX49, DEGS1, DENND2C, DENND6B, DEPDC1, DEPDC1B, DEPDC4, DERL3, DFFB, DGAT2, DHCR24, DHFR2, DHRS3, DHX34, DIAPH2, DIAPH3, DISP2, DKK1, DKK2, DKK3, DLGAP1, DLGAP5, DLL1, DMBX1, DMD, DMKN, DMPK, DNA2, DNAJC15, DNAJC27, DNASE1, DNASE1L1, DNASE2, DNER, DNM3, DNMT3B, DOK1, DPF1, DPF3, DPP6, DPPA3, DPPA4, DPYSL5, DRC1, DRC11, DRD2, DSC2, DSCC1, DSE, DSEL, DSN1, DSP, DTX3, DTX4, DUSP1, DUSP12, DUSP18, DUSP23, DUSP4, DUSP6, DUSP8, DYDC2, DYRK1B, DYRK3, DZANK1, EBF1, EBF2, EBF3, EBLN2, EBPL, ECE2, ECHDC2, ECM1, ECRG4, EDA, EDC3, EDC4, EDN3, EDNRB, EEF1A2, EFCAB11, EFCC1, EFEMP1, EFEMP2, EFNA1, EFNB2, EFNB3, EGFL6, EGFL7, EGFLAM, EGLN3, EHD2, EHD4, EIF2B2, EIF2D, EIF4E3, EIF5, ELAC1, ELAVL3, ELF3, ELK3, ELL, ELN, ELOVL2, EMB, EMID1, EMILIN2, EML6, EN2, ENC1, ENDOV, ENO3, ENOX1, ENPP1, ENPP5, EP300, EPB41L1, EPB41L3, EPC1, EPHA1, EPHA5, EPHB2, EPHB4, EPHX1, EPHX3, EPOR, EPS15L1, EPSTI1, ERAS, ERCC4, ERCC6, ERCC6L, ERFE, ERO1B, ERP29, ESAM, ESRP1, ESRRB, ETAA1, ETV4, ETV5, EVX1, F11R, F3, FAAH, FAAH2, FADD, FAF1, FAF2, FAIM, FAIM2, FAM107A, FAM110A, FAM110B, FAM114A1, FAM120B, FAM133A, FAM167B, FAM168B, FAM169A, FAM171B, FAM174B, FAM209B, FAM20A, FAM217B, FAM219A, FAM222A, FAM227A, FAM90A1, FANCE, FANCG, FAR2, FARP2, FAT3, FBLL1, FBLN1, FBLN5, FBN1, FBN2, FBXL13, FBXL15, FBXL16, FBXO4, FBXO42, FCF1, FERMT1, FERMT3, FEZF1, FGFBP3, FGFR2, FGFR4, FHDC1, FHIP2A, FHIT, FILIP1, FKBP5, FLT1, FLT4, FLYWCH2, FMOD, FN1, FNDC10, FNDC11, FOLR1, FOSB, FOXA3, FOXP2, FPGT, FRAT1, FREM1, FRMD6, FSTL1, FURIN, FUT8, FXYD5, FXYD7, FZD1, FZD5, FZD7, FZD8, FZR1, G0S2, GABARAPL2, GABBR2, GABRA5, GABRB1, GABRP, GAD1, GAD2, GADD45A, GAGE10, GAL, GALK1, GALNT12, GALNT5, GALNT6, GALP, GAP43, GARIN1A, GARIN1B, GARIN5A, GASK1A, GATA4, GBF1, GBX2, GCA, GCNA, GCNT1, GDAP1, GDF6, GDI1, GDPD1, GDPD2, GET4, GFOD1, GGCT, GINS1, GIT2, GJA1, GJA4, GLDC, GLIPR1, GLMP, GLS2, GNAO1, GNB2, GNE, GNG11, GNG12, GNG2, GNG3, GNG4, GNG8, GOLGA3, GOLGA7B, GORASP1, GPATCH1, GPC3, GPER1, GPM6A, GPM6B, GPR143, GPR183, GPR20, GPR63, GPR87, GPRASP1, GPRIN1, GPSM1, GPX8, GRB14, GRB7, GREB1L, GRIA1, GRIA2, GRIK1, GRIK4, GRIN2C, GRIN3A, GRINA, GRM3, GRPR, GRTP1, GSC, GSDMD, GSTA1, GSTM3, GSTO2, GTF2H4, GUCA1A, GUCA1B, GUF1, GUK1, H1-3, H1-4, H2AC25, H2AC8, H2AZ1, H2BC12, H2BC21, H2BC5, H2BC9, H4C3, HAMP, HAND1, HAND2, HAPLN1, HAPLN4, HARBI1, HAS2, HAUS4, HDAC8, HDHD2, HECA, HECTD4, HECW1, HELLS, HENMT1, HERC5, HERPUD1, HES6, HEY1, HHIP, HIBADH, HINFP, HIVEP1, HIVEP3, HLA-B, HLA-DMA, HLA-DOA, HLA-DPB1, HLA-DRB1, HLA-G, HMGN5, HOATZ, HOPX, HOXA1, HOXA2, HOXA3, HOXB3, HPCAL1, HPCAL4, HPS6, HPX, HS3ST1, HS3ST2, HS3ST3B1, HS6ST1, HS6ST2, HSBP1L1, HSD11B2, HSD17B2, HSD17B7, HSD17B8, HSPA12A, HSPA1A, HSPA2, HSPB8, HTATIP2, HTR3A, HTRA3, HVCN1, HYKK, ICAM3, IDH3A, IDI2, IDNK, IDO1, IDS, IER5L, IFI30, IFI44L, IFIT5, IFT43, IFT54, IFT80, IGFBP3, IGFBP4, IGFBP7, IGHMBP2, IGIP, IGLL1, IGSF1, IGSF21, IL13RA2, IL16, IL17RD, IL20RB, IL6ST, ILDR2, IMMP1L, IMPA2, INA, ING5, INHBA, INHBB, INHBE, INMT, INSM1, INTS6, IP6K1, IP6K3, IPCEF1, IQCC, IQCE, IQCN, IQGAP2, IQSEC2, IRAK1BP1, IRGQ, IRX2, IRX4, ISG20, ISLR, ITGA1, ITGA11, ITGA6, ITGA8, ITGAM, ITGB4, ITGB5, ITIH4, ITPKB, ITSN2, JAK1, JAK2, JAKMIP1, JAZF1, JOSD1, JOSD2, JRK, JUN, JUNB, KANK1, KANK4, KAT8, KCNA3, KCNC1, KCNG1, KCNH8, KCNIP1, KCNK17, KCNK3, KCNK6, KCNK9, KCNQ4, KCNS3, KCP, KCTD10, KCTD5, KCTD7, KCTD8, KDF1, KDM4D, KDM5C, KDM6A, KDM6B, KDM7A, KEL, KHDRBS3, KIAA0513, KIAA0586, KIAA1217, KIAA1549L, KIDINS220, KIF12, KIF14, KIF21B, KIF5C, KIFAP3, KIFC3, KIRREL3, KLC1, KLC2, KLF10, KLF8, KLHDC4, KLHL18, KLHL26, KLHL35, KLK10, KLK8, KLKB1, KLLN, KPNA5, KRABD2, KRABD5, KRT10, KRT18, KRT19, KRT7, KRT8, KRTCAP3, L1CAM, L1TD1, LAMB1, LAMC3, LAMP5, LAMTOR2, LANCL2, LAPTM4A, LARGE2, LARP4, LARP7, LAT2, LATS2, LBH, LCK, LCMT2, LDLR, LDLRAD4, LEAP2, LEFTY1, LEFTY2, LETM2, LFNG, LGALS4, LGI2, LGR4, LGR5, LHFPL6, LHX1, LHX9, LIAS, LIAT1, LIG4, LIN28A, LIN37, LIN7A, LINGO2, LIPT2, LITAF, LIX1, LLGL2, LMCD1, LMF2, LMO1, LMO4, LMTK1, LMX1B, LNX1, LOC728392, LONRF2, LOX, LOXL1, LOXL2, LOXL3, LOXL4, LPAR1, LPAR4, LPL, LRAT, LRATD1, LRATD2, LRFN5, LRIG1, LRIG3, LRP10, LRRC14, LRRC27, LRRC32, LRRC4C, LRRC56, LRRC61, LRRC8B, LRRC8E, LRRFIP2, LRRIQ1, LRRN1, LRRN4, LRRTM2, LRSAM1, LSM14B, LSM6, LSMEM1, LTBP1, LUM, LY6E, LY6G5B, LY6G5C, LY6H, LYN, LYST, LZIC, LZTS1, MAB21L1, MAB21L2, MAB21L3, MACO1, MACROD2, MACROH2A1, MAD2L1, MADCAM1, MADD, MAEA, MAFB, MAFF, MAFG, MAGEB17, MAGED1, MAGED2, MAGEE1, MAGOH, MAL, MAML2, MAN1A2, MAN2A1, MANEAL, MAP1B, MAP1LC3A, MAP1LC3B, MAP1LC3C, MAP1S, MAP2, MAP2K6, MAP3K6, MAP4K1, MAP7, MAP7D2, MAP7D3, MAP9, MAPK1, MAPK11, MAPK8IP2, MAPKAPK3, MAPT, MARCHF4, MAT2B, MATCAP1, MATN2, MATN3, MBLAC2, MBNL3, MCAT, MCM3, MCM4, MCM8, MCRIP1, MDGA2, MDK, MEAF6, MED10, MED19, MED27, MED29, MED31, MED6, MED7, MED8, MEIG1, MEIS1, MEIS2, MELTF, MESP2, MEST, METAP1, METRNL, METTL1, METTL14, MFGE8, MFSD2A, MGAT4A, MGLL, MGP, MGST1, MICAL2, MID1IP1, MINDY2, MINK1, MIS18A, MIX23, MLXIPL, MME, MMP19, MMP25, MMP28, MND1, MNX1, MOAP1, MOB1B, MOBP, MOCOS, MOK, MORC4, MOSMO, MPC1, MPHOSPH8, MPHOSPH9, MRFAP1L1, MRGPRF, MRNIP, MRPL23, MRPL49, MRPL58, MSANTD1, MSMO1, MSS51, MSX1, MSX2, MT1E, MT1M, MT2A, MT3, MTARC1, MTERF3, MTHFD1, MTHFD2, MTMR9, MTRF1L, MTSS1, MTTP, MTURN, MUC20, MVB12B, MXD1, MXI1, MXRA7, MYBPC1, MYBPC2, MYCBP2, MYCBPAP, MYCN, MYH3, MYL11, MYL4, MYL5, MYL7, MYLK, MYNN, MYO16, MYORG, MYOZ1, MYOZ2, MYT1L, NAA25, NACAD, NAP1L1, NAP1L5, NAPRT, NAT16, NAXD, NBEA, NCALD, NCAM1, NCAPG, NCK2, NCOA5, NCOA6, NCR3, NDN, NDRG4, NDUFB1, NEDD1, NEDD9, NEFL, NEFM, NEK3, NEK8, NEURL1, NEUROD1, NEUROD2, NEUROD6, NEUROG1, NEUROG2, NFASC, NFE2, NGDN, NHEJ1, NHLH1, NID2, NIM1K, NKAIN2, NKAPD1, NKIRAS2, NLRC3, NLRX1, NME4, NMNAT2, NMRK1, NMRK2, NMT1, NMUR2, NNMT, NOD1, NODAL, NOG, NOL4, NOP2, NOPCHAP1, NOS2, NOTCH4, NOVA2, NPAS3, NPAS4, NPC2, NPFF, NPHP4, NPIPB6, NPIPB9, NPPB, NPR3, NPTN, NQO2, NR2F1, NR2F2, NR3C1, NR6A1, NRIP1, NRN1, NRP2, NSF, NSFL1C, NSG1, NSG2, NSL1, NSUN7, NT5DC3, NT5E, NTNG1, NTNG2, NTRK1, NTRK2, NUDT16L1, NUDT18, NUP155, NUP43, NXF1, NXPH1, OAZ3, OLFM1, OLFM3, OLFML1, OLFML2A, OLIG3, ONECUT2, OPRM1, OPTC, ORC1, ORC2, ORC5, ORM1, OSBPL10, OSBPL7, OSCP1, OSGIN2, OSMR, OTUD5, OTUD6B, OTX1, OTX2, OVGP1, OXNAD1, P2RX5, P4HA2, PABPC1, PACS1, PAG1, PAICS, PAK3, PAK5, PAK6, PALM, PAMR1, PAPLN, PAQR6, PARD6A, PARM1, PARP12, PARP6, PARS2, PARVA, PAX8, PC, PCDH1, PCDH10, PCDH17, PCDH18, PCDH19, PCDH8, PCDH9, PCDHA11, PCDHB14, PCGF5, PCK2, PCLAF, PCLO, PCNX3, PCOLCE, PCOLCE2, PCP4, PCSK1N, PCSK9, PDE10A, PDE1A, PDE4B, PDE4C, PDE4DIP, PDGFA, PDGFB, PDGFRB, PDIA2, PDK3, PDLIM1, PDLIM3, PDLIM7, PDP1, PDP2, PDPK1, PDXP, PDYN, PDZK1, PDZRN3, PEA15, PEF1, PEG10, PENK, PER1, PET100, PEX39, PFAS, PFDN1, PGGHG, PGM1, PGM5, PGPEP1, PHACTR2, PHACTR3, PHACTR4, PHETA1, PHF24, PHF6, PHF7, PHGDH, PHKA1, PHLDB2, PHOX2A, PHOX2B, PHYHIPL, PHYKPL, PIAS1, PID1, PIF1, PIGH, PIGO, PIGW, PIGZ, PIH1D2, PINLYP, PITPNA, PITPNM3, PITX2, PKD1L2, PKD2, PKDCC, PKIB, PKP2, PKP4, PLA2G2A, PLA2G3, PLA2G4C, PLA2G7, PLAAT3, PLAAT5, PLAC1, PLAC8L1, PLAGL1, PLAU, PLCL1, PLD3, PLD6, PLEK, PLEKHB1, PLEKHG4, PLEKHM3, PLK2, PLK3, PLK5, PLP1, PLPP6, PLS3, PLTP, PLXDC1, PLXNA2, PLXNA3, PLXNA4, PMEL, PMEPA1, PMS1, PMS2, PMVK, PNMA1, PNMA2, PODXL, PODXL2, POFUT4, POGLUT2, POGLUT3, POLE2, POLH, POLQ, POLR1F, POLR2A, POLR2M, POLR3G, POMZP3, POPDC1, POPDC2, POPDC3, POSTN, POTEF, POU3F2, POU3F3, POU4F2, POU5F1, PPAT, PPFIA4, PPM1D, PPM1J, PPM1K, PPM1N, PPP1R14A, PPP1R14C, PPP1R15A, PPP1R1B, PPP1R2, PPP1R3B, PPP1R3F, PPP1R7, PPP2CA, PPP2CB, PPP2R2D, PPP2R5B, PPP4R2, PPP4R4, PPP6R2, PRAF2, PRCP, PRDM1, PRDM13, PRDM14, PRDM6, PRDX1, PRELP, PRICKLE2, PRIM1, PRKAB1, PRKAR2A, PRKCB, PRKCZ, PRMT2, PRNP, PROC, PROCA1, PROCR, PRODH, PROSER2, PRPH, PRPS2, PRR18, PRR19, PRRT3, PRSS12, PRSS16, PRSS23, PRTG, PSAT1, PSD2, PSD4, PSMB8, PSMC4, PSMD5, PSMG4, PSPC1, PTGDR2, PTGER2, PTGIS, PTGR1, PTH1R, PTMA, PTN, PTP4A1, PTPN13, PTPN14, PTPN6, PTPRE, PTPRM, PTPRN2, PTPRZ1, PTTG1IP, PURA, PUS1, PUS7, PVALB, PXDC1, PYCARD, PYGL, PYGM, PYY, QDPR, QRICH2, QTRT2, RAB11FIP4, RAB13, RAB22A, RAB25, RAB29, RAB30, RAB33A, RAB3A, RAB40A, RAB40B, RAB6A, RAB6B, RAB8B, RABEP1, RABEP2, RAC2, RACK1, RAD18, RAD51, RAD51AP1, RAE1, RAI2, RANBP10, RARG, RARRES2, RASD2, RASGRF2, RASL11B, RASSF10, RASSF2, RBFOX1, RBKS, RBM4B, RBPMS, RBPMS2, RBSN, RCAN1, RDH10, RDH12, RDH13, RDM1, REEP1, RELN, REM2, REN, RETREG1, RFTN1, RFX2, RGL3, RGMB, RGS10, RGS16, RGS4, RGS6, RGS7, RGS9, RHAG, RHBDD2, RHBDF2, RHCE, RHOB, RHOBTB2, RHOJ, RIIAD1, RIMOC1, RIMS1, RIMS2, RIN2, RIPK2, RIPK4, RIPOR1, RLF, RMC1, RMI2, RNASEH2B, RND3, RNF113A, RNF125, RNF150, RNF182, RNF19B, RNF212, RNF24, RNLS, ROBO2, ROBO3, ROM1, ROR1, ROR2, RP9, RPIA, RPL10, RPL14, RPL19, RPL22, RPL26, RPL27A, RPL28, RPL29, RPL31, RPL34, RPL37, RPL37A, RPL38, RPL4, RPL41, RPLP0, RPLP1, RPLP2, RPN1, RPS10, RPS12, RPS13, RPS15A, RPS16, RPS18, RPS2, RPS20, RPS21, RPS23, RPS24, RPS25, RPS27, RPS27A, RPS28, RPS29, RPS6, RPS6KA6, RPS6KL1, RPS8, RPSA2, RRAGA, RRAGC, RREB1, RRS1, RSBN1L, RSPO1, RSRC1, RTL6, RTL8C, RTN1, RUNDC3A, RUNDC3B, RUNX1T1, S100A13, S100A4, S100B, SAC3D1, SACK1H, SAFB2, SALL1, SALL4, SAMD11, SAMD13, SAMD4A, SAP30, SARAF, SAT1, SC5D, SCAPER, SCARA3, SCARF2, SCD, SCD5, SCG2, SCGB3A2, SCN2A, SCN3A, SCN3B, SCN4B, SCNN1A, SCPEP1, SCRT2, SCUBE2, SDC4, SDHAF1, SDHAF2, SDHAF4, SDSL, SEC11C, SEC22A, SEC61G, SEL1L3, SELENBP1, SELENOO, SELENOV, SEMA3A, SEMA3C, SEMA3F, SEMA3G, SEMA6D, SENP2, SENP8, SEPTIN10, SEPTIN12, SEPTIN3, SERINC1, SERP2, SERPINB1, SERPINB9, SERPINE1, SERPINE2, SERPINF1, SETD9, SEZ6L, SF1, SF3A2, SFMBT1, SFPQ, SFRP1, SFXN2, SFXN3, SFXN5, SGCA, SGIP1, SGPP2, SH2D2A, SH2D3A, SH2D3C, SH2D5, SH3GL2, SH3RF1, SH3RF2, SHC1, SHC2, SHC3, SHC4, SHCBP1, SHISA3, SHISA6, SHISAL2B, SHLD1, SHMT1, SHPK, SHROOM3, SIK3, SIPA1L2, SIRT2, SIRT6, SIX1, SKA1, SKA3, SKP2, SLC16A1, SLC16A10, SLC16A5, SLC17A7, SLC17A9, SLC18A3, SLC18B1, SLC1A2, SLC1A4, SLC1A5, SLC1A6, SLC22A1, SLC22A17, SLC22A23, SLC22A3, SLC22A4, SLC23A2, SLC25A13, SLC25A20, SLC25A21, SLC25A32, SLC25A34, SLC25A35, SLC25A40, SLC25A5, SLC25A53, SLC26A1, SLC27A4, SLC27A5, SLC29A1, SLC2A10, SLC30A1, SLC31A2, SLC32A1, SLC33A1, SLC35G2, SLC39A14, SLC3A2, SLC40A1, SLC50A1, SLC60A1, SLC61A1, SLC66A3, SLC6A13, SLC6A17, SLC6A6, SLC7A11, SLC7A14, SLC7A3, SLC7A5, SLC7A9, SLC8A3, SLC9A5, SLC9A9, SLCO5A1, SLF2, SLIRP, SLIT1, SLIT2, SLIT3, SLU7, SMAD7, SMAGP, SMAP2, SMARCD3, SMC4, SMCO4, SMDT1, SMIM13, SMIM18, SMIM3, SMOC1, SMPDL3B, SNAI2, SNAP23, SNAP25, SNAP91, SNRPD2, SNRPE, SNRPF, SNX21, SOBP, SOCS2, SOCS7, SOD3, SORBS2, SORCS2, SOST, SOX21, SOX3, SOX5, SP5, SP6, SP8, SPACA9, SPARC, SPARCL1, SPATA18, SPATA2L, SPATA6L, SPATS2L, SPIN3, SPINK2, SPINT1, SPIRE2, SPOCK1, SPOCK2, SPTAN1, SPTLC3, SQLE, SQSTM1, SRCAP, SREK1IP1, SRGAP3, SRPX2, SRRM4, SSBP3, SSC4D, SSH3, SST, SSTR2, SSUH2, ST3GAL4, ST6GAL1, ST7, ST8SIA1, ST8SIA3, ST8SIA4, STAC, STAP2, STAR, STARD6, STBD1, STC2, STEAP1, STEAP2, STEAP3, STIL, STK26, STK38, STK40, STMN2, STMN3, STMN4, STOX1, STOX2, STPG1, STRA6, STS, STT3A, STXBP2, STYK1, SUCLG1, SUCLG2, SUGP1, SULF1, SULT2B1, SUSD3, SUSD4, SVIL, SWSAP1, SYBU, SYCP2L, SYN1, SYN2, SYN3, SYNDIG1, SYNE4, SYNJ1, SYNM, SYT1, SYT11, SYT17, SYT4, SYT5, SYT6, SYTL1, TAC1, TAF15, TAF3, TAF4B, TAGLN3, TANC2, TAOK3, TAPT1, TASP1, TBC1D12, TBC1D32, TBC1D4, TBC1D8, TBCC, TCEAL7, TCERG1L, TCIRG1, TCL1B, TCN2, TDO2, TEDC2, TEF, TEK, TENM2, TENT5B, TERF2, TERF2IP, TERT, TESC, TESK2, TESMIN, TET1, TET2, TEX264, TEX29, TEX9, TFAP2A, TFAP2B, TFAP4, TFPI, TFPI2, TGFB1I1, TGFBR3, TGIF1, TGM2, TH, THAP10, THAP9, THPO, THSD7A, TIGAR, TIGD3, TIMELESS, TIMM10, TIMM44, TIMM8A, TIMP1, TIMP2, TIMP3, TIMP4, TINCR, TJP2, TJP3, TLCD1, TLE2, TLNRD1, TLX1, TM4SF1, TM6SF2, TMA16, TMBIM1, TMCO6, TMEFF2, TMEM119, TMEM125, TMEM131L, TMEM132A, TMEM132E, TMEM141, TMEM14C, TMEM151A, TMEM163, TMEM17, TMEM175, TMEM179, TMEM183A, TMEM192, TMEM220, TMEM225B, TMEM234, TMEM25, TMEM250, TMEM253, TMEM35B, TMEM38A, TMEM52, TMEM59L, TMEM62, TMEM63B, TMEM64, TMEM92, TMEM97, TMIGD2, TMOD2, TMPRSS2, TMTC3, TMX1, TMX2, TMX4, TNC, TNFAIP8, TNFRSF10D, TNFRSF19, TNFSF13B, TNIK, TNK1, TNNC1, TNNC2, TNNI1, TNNI3, TNNT1, TNNT2, TNPO3, TOB2, TOLLIP, TOM1L1, TOM1L2, TP53AIP1, TP53INP1, TPBG, TPD52, TPM1, TPPP3, TPRG1, TPST1, TPST2, TRABD2A, TRAF7, TRAM1, TRAM1L1, TRAPPC4, TRERF1, TRH, TRIB3, TRIM21, TRIM23, TRIM5, TRIM54, TRIM67, TRIM9, TRIP10, TRIP11, TRMT13, TRMT44, TRMU, TRNT1, TRO, TRPM3, TRUB2, TSACC, TSC1, TSC22D3, TSC22D4, TSEN34, TSHZ1, TSHZ2, TSHZ3, TSLIG1, TSLIG2, TSPAN1, TSPAN33, TSPAN7, TSPYL1, TSPYL4, TSTD1, TSTD2, TTC3, TTC9B, TTF2, TTLL11, TTLL6, TTPAL, TTR, TTYH2, TUBA1A, TUBA4A, TUBB3, TUBGCP6, TXNDC11, TXNIP, TYW3, TZMP1, UBAP1, UBAP1L, UBASH3B, UBE2B, UBE2E1, UBE2QL1, UBR4, UCP2, UGP2, UGT3A1, UGT3A2, UNC5C, UNC5CL, UNC79, UNC80, UNCX, UNG, UQCC5, USHBP1, USP22, USP25, USP28, USP30, USP44, USP9X, UST, VAMP2, VAMP8, VASN, VAT1L, VENTX, VGF, VHL, VMA22, VPS11, VPS53, VRK2, VRTN, VSIG10, VSIG10L, VSNL1, VTN, VWDE, WDHD1, WDR20, WDR25, WDR35, WDR37, WDR4, WDR47, WDR73, WDR75, WDR83OS, WFDC2, WHAMM, WIPF3, WNK3, WNT1, WNT10B, WNT3, WNT3A, WNT4, WRN, WRNIP1, WWC1, WWP1, XDH, XKR4, XKR5, XPC, YAF2, YAP1, YBX3, YIF1A, YPEL4, ZBTB16, ZBTB2, ZBTB20, ZBTB24, ZBTB49, ZC3H12B, ZC3H12C, ZC3H12D, ZC3HAV1, ZCCHC12, ZCWPW1, ZDHHC11, ZFAND2A, ZFHX4, ZFP36L2, ZFR2, ZGRF1, ZIC1, ZIC4, ZKSCAN2, ZMAT3, ZMPSTE24, ZNF100, ZNF101, ZNF132, ZNF185, ZNF212, ZNF217, ZNF268, ZNF274, ZNF275, ZNF319, ZNF324B, ZNF343, ZNF35, ZNF354A, ZNF385D, ZNF394, ZNF41, ZNF419, ZNF44, ZNF440, ZNF442, ZNF469, ZNF480, ZNF500, ZNF502, ZNF503, ZNF518A, ZNF519, ZNF536, ZNF540, ZNF548, ZNF57, ZNF570, ZNF584, ZNF585A, ZNF589, ZNF600, ZNF610, ZNF616, ZNF622, ZNF69, ZNF695, ZNF696, ZNF763, ZNF77, ZNF772, ZNF783, ZNF79, ZNF8, ZNF821, ZNF845, ZNF85, ZNF862, ZNF883, ZNF91, ZNF93, ZNHIT2, ZRSR2, ZSCAN10, ZSCAN12, ZXDB, ZXDC, ZYX
